Paper: PMC12280952
Gene lists read by software from the paper's tables and supplementary files (Rummagene). Names were converted to human gene symbols, whatever the organism studied; row order is not kept.

Column: pnas.2500579122.sd01.xlsx-BioID_data-Gene_symbol
Genes (198): SMARCC2, KMT2B, TP63, RCC2, EMSY, KIF4A, ZC3H14, MASTL, PRDX1, RPS12, BICRA, MAZ, RFX1, ATP2A2, CTBP2, ZBTB33, GTF2E2, DIDO1, LENG8, NELFE, BCL9, MCM7, SCML2, TRIM28, HIVEP1, PRMT2IP, CAD, TUFM, ZNF609, ZMYM2, CUX1, ZNF281, RBBP7, GATAD2B, SDHB, NCOA3, ZNF148, TUBB4A, HELLS, TMPO, ATP5F1A, HSPA8, KMT2D, SF3B2, GTF3C4, TNRC6A, LRRC40, RPS11, WRNIP1, PAXIP1, BOLA2, CRK, COPA, JMJD1C, RPS28, WAPL, SMARCE1, NCOR1, ARID3B, CPSF6, HNRNPUL1, ZNF516, TPX2, SIN3A, MED1, RPL9, TET2, PRDX6, JUP, ZNF90, TOX4, TCERG1, TAF9B, RPL10, XAB2, DHX15, CHD8, KMT2A, ZBTB9, NCOA1, BRIP1, SMARCA4, HCFC1, EP400, KDM3B, OGT, TFIP11, CHD4, XRCC6, GTF2I, SIN3B, ACACA, ZNF503, TLE3, ZNF536, DACH1, HNRNPM, MEF2D, ASXL3, CHERP, MCM4, ADNP, BRD4, RPL18A, RPL12, HSPA1A, CCT5, PPP4R3A, ZNF703, FOXC1, WIZ, STEEP1, PPP2R2A, SPEN, ACACB, YEATS2, TRIM33, SMCHD1, POU4F3, HNRNPF, ELF2, PC, RUVBL1, PRDX3, ADAR, TET1, ZHX3, MTA1, BCOR, RPA1, PPP1R10, DDX42, TRPS1, CSRP2, MTHFD1, GSE1, SAP130, DLD, SF1, ZMYM4, SAP30BP, KMT2C, ALDH18A1, EYA4, TUBB, RBM10, NFAT5, XIAP, CHD7, KNL1, TPR, PAPOLA, NKX2-5, LIN54, USP7, ARID1B, CIC, ORC2, NCOR2, PARP1, NFIA, ZNF608, ZEB2, CREBBP, NACC1, FOXK1, GAPDH, TCF20, TRIP6, TLE1, WDR70, CCNK, TCF7, KDM6A, NONO, RACK1, NCOA6, HNRNPK, ZKSCAN4, BCL11A, SPDL1, ARID1A, GTF3C1, RPL17, ZNF318, NCOA2, DDX5, IRF2BP2, TFAP2A, TSHZ3, PHAX, NR2C1, PRDX2, PPA1, CCNT1, TP73, MYBL2, MCCC1

Column: pnas.2500579122.sd01.xlsx-BioID_data-Gene_names
Genes (151): ZNF609, PHAX, ATP2A2, CHD7, YEATS2, CHD4, BICRA, TSHZ3, NCOA3, ZHX3, CTBP2, ZMYM4, MASTL, TNRC6A, PC, DHX15, RPL10, TCERG1, CIC, PAPOLA, ZNF608, CCNK, WIZ, JMJD1C, MED1, NCOR2, SIN3A, GATAD2B, ARID3B, MYBL2, BRD4, KMT2A, MTA1, GTF3C4, MCM4, ALDH18A1, RPS12, PARP1, NFAT5, RCC2, NR2C1, TP63, SPEN, TCF20, NCOR1, LRRC40, RUVBL1, HIVEP1, ZNF703, TLE3, SCML2, ZNF503, XRCC6, SMCHD1, WAPL, SMARCA4, CAD, MTHFD1, CSRP2, ZNF516, NONO, DDX42, ZKSCAN4, BOLA2, BCL11A, SAP130, HCFC1, PRMT2IP, ARID1B, WRNIP1, EYA4, CHD8, MCM7, USP7, CREBBP, RPL18A, GSE1, PRDX1, RPS28, TRIM33, KMT2D, KNL1, SDHB, NFIA, NKX2-5, ELF2, TOX4, TRPS1, GTF2I, FOXC1, SMARCE1, ASXL3, ZBTB33, ADNP, BCL9, GTF2E2, TPR, SAP30BP, CHERP, PPP1R10, CCNT1, TET1, XIAP, PAXIP1, BRIP1, PRDX3, RFX1, OGT, RPL9, DIDO1, ZNF536, DLD, CPSF6, MCCC1, TMPO, TFIP11, ZNF318, RACK1, ARID1A, SF1, RPA1, TLE1, SIN3B, ZNF281, KIF4A, ADAR, RBBP7, TP73, HELLS, ZBTB9, ZNF148, TRIM28, NCOA2, KMT2C, NCOA1, RPS11, NCOA6, JUP, ACACB, LENG8, MAZ, SMARCC2, EP400, COPA, TUFM, KMT2B, IRF2BP2, SPDL1, CUX1, WDR70, CRK
